Gene lists read by software from the paper's tables and supplementary files (Rummagene). Names were converted to human gene symbols, whatever the organism studied; row order is not kept.

Genes (9): KITLG, IGF1, LDHA, CD36, ACADVL, CXCL12, CRAT, G6PD, HADHA
Column: 13287_2025_Article_4154.nxml--Name

Paper: PMC11806692
